Source: Rummagene, which extracts columns of genes from supplementary tables. Genes are given as human symbols even where the study used another organism, and not in the table's order.

Genes (14): C2, MAB21L3, ACKR2, DIO3, F2, C3, F3, PLEKHM1, TWF1, DIO2, PRB3, C4A, C6, C5
Column: 41598_2018_Article_25960.nxml--Name

Paper: PMC5958130
